Paper: PMC11787298
Gene lists read by software from the paper's tables and supplementary files (Rummagene). Names were converted to human gene symbols, whatever the organism studied; row order is not kept.

Column: 41420_2025_2320_MOESM2_ESM.docx-1-Gene
Genes (17): ATG10, ATG12, ATG13, ATG14, ATG16L1, ATG3, ATG5, ATG7, BECN1, BRD4, METTL3, TFEB, ULK1, YTHDF1, YTHDF2, YTHDF3, ZKSCAN3
